Paper: PMC8432840
Gene lists read by software from the paper's tables and supplementary files (Rummagene). Names were converted to human gene symbols, whatever the organism studied; row order is not kept.

Column: pone.0255755.s001.xlsx-Direct-influence_matrix_A-; pone.0255755.s001.xlsx-matrix_N-Unnamed_0; pone.0255755.s001.xlsx-matrix_T_NeT_Tprim_Figures-Unnamed_20; pone.0255755.s001.xlsx-matrix_T_NeT_Tprim_Figures-Unnamed_31; pone.0255755.s001.xlsx-matrix_T_NeT_Tprim_Figures-Order_1; and 1 more
Caption: (XLSX)  Click here for additional data file
Genes (6): F5, F7, ATP5PF, F2, F3, F8
